Paper: PMC12518348 (part 4 of 7)
Gene lists read by software from the paper's tables and supplementary files (Rummagene). Names were converted to human gene symbols, whatever the organism studied; row order is not kept.

Column: Table12.xlsx-LI_Mit_genes-Unnamed_0
Genes (1868): A1CF, AAAS, AADAT, AASDH, ABCB10, ABCB4, ABCB6, ABCC4, ABCC5, ABCD3, ABCF2, ABHD14B, ACAA1, ACAA2, ACADM, ACADS, ACADSB, ACAT1, ACBD5, ACD, ACIN1, ACOT13, ACOT2, ACP5, ACSM2B, ACSS1, ACTL6A, ACYP1, ADD1, ADI1, ADIRF, ADISSP, ADK, AFM, AGER, AGXT, AHCYL1, AIFM1, AIG1, AIMP1, AIP, AIRIM, AK3, AK4, AKR1C3, AKR1D1, AKR7A3, ALAS1, ALDH16A1, ALDH1A1, ALDH1A3, ALDH1B1, ALDH2, ALDH3A2, ALDH5A1, ALDH6A1, ALDH7A1, ALDH9A1, ALDOB, ALMS1, AMACR, AMBP, AMBRA1, AMMECR1, ANAPC1, ANAPC16, ANGPTL3, ANKFY1, ANKHD1-EIF4EBP3, ANKIB1, ANKLE1, ANKRD36, ANKRD46, ANKS4B, ANO6, ANTKMT, ANXA9, AP1AR, AP2A1, AP2M1, AP3S1, AP4E1, AP5Z1, APBB2, APCS, APEX2, APOA1, APOA2, APOBEC3G, APOC1, APOC2, APOC3, APOE, APOH, AREL1, ARHGAP11A, ARHGAP11B, ARHGAP29, ARHGAP5, ARHGEF39, ARID2, ARID5A, ARID5B, ARL4D, ARL6IP4, ARL6IP6, ARLN, AS3MT, ASB6, ASF1A, ASF1B, ASGR2, ASH1L, ASNS, ASPM, ASRGL1, ASXL2, ATF3, ATF6B, ATF7IP2, ATG13, ATOH8, ATOX1, ATP11A, ATP13A1, ATP13A3, ATP5F1C, ATP5F1D, ATP5ME, ATP5PB, ATP5PD, ATP5PF, ATP6V0A2, ATP6V1G1, ATP8B2, ATP8B3, ATXN10, ATXN2L, ATXN7L1, AUH, AURKAIP1, AURKB, AVPI1, AZGP1, B3GALNT1, BAAT, BAP1, BAZ1B, BBS1, BBS12, BCAS2, BCKDHA, BCKDHB, BCL10, BCL11A, BCL7A, BDH2, BEX2, BGN, BHMT2, BICRA, BID, BIN3, BIRC5, BLM, BLMH, BLOC1S1, BLTP3A, BLTP3B, BLVRA, BMP2, BNIP1, BOP1, BORCS7, BPHL, BRCA1, BRCA2, BRD1, BRD3, BRD8, BRD9, BRI3, BROX, BRPF1, BTBD6, BTK, BTRC, BUB1, C10orf88, C11orf21, C11orf52, C18orf32, C18orf54, C19orf12, C19orf53, C1S, C1orf21, C21orf58, C2CD3, C2CD5, C5orf15, C6orf136, C8orf82, CA5A, CACTIN, CAD, CADM1, CALCRL, CALD1, CALM1, CAMTA1, CAPN1, CAPN10, CARD9, CARHSP1, CARNMT1, CASP2, CATSPER2, CBLC, CBR1, CBX4, CBX5, CBX6, CCDC107, CCDC126, CCDC137, CCDC142, CCDC169, CCDC25, CCDC97, CCL16, CCL2, CCL3, CCL4, CCL4L2, CCNA2, CCNB1, CCNB1IP1, CCNB2, CCND1, CCND3, CCNE1, CCNF, CCP110, CCPG1, CCSER2, CD101, CD302, CD38, CD46, CD58, CD96, CDC20, CDC25A, CDC25C, CDC37L1, CDC50A, CDC6, CDC7, CDCA2, CDCA3, CDCA4, CDCA5, CDCA7, CDCA8, CDH23, CDH3, CDKN1A, CDKN3, CDRT4, CDT1, CEACAM1, CEBPA, CEBPG, CENPA, CENPE, CENPH, CENPK, CENPL, CENPM, CENPU, CENPW, CEP128, CEP70, CEP72, CEP76, CEP97, CES1, CES2, CES3, CFL2, CHAF1A, CHAF1B, CHAMP1, CHCHD1, CHCHD10, CHCHD4, CHCHD5, CHD8, CHEK1, CHID1, CHMP1A, CHMP2A, CHMP2B, CHP1, CHPF2, CHST10, CHST2, CHTF18, CHTOP, CIAO2A, CIART, CIBAR1, CIDEB, CIP2A, CISD1, CISD3, CIT, CIZ1, CKAP5, CLASP1, CLCN3, CLCN6, CLDN1, CLDN12, CLEC1B, CLINT1, CLIP1, CLK2, CLPX, CLSPN, CLTC, CLTRN, CLU, CLYBL, CMBL, CMC1, CMKLR1, CMPK1, CMPK2, CMTR1, CNBP, CNIH1, CNN3, CNOT1, CNOT6, CNRIP1, CNTRL, COA6, COA7, COMMD10, COMT, COPRS, COPZ2, COQ5, COX14, COX16, COX17, COX18, COX4I1, COX5A, COX5B, COX6A1, COX6C, COX7C, CPAP, CPB2, CPED1, CPLANE2, CPN2, CPOX, CPQ, CPSF1, CRAMP1, CRAT, CREM, CRHBP, CRLF3, CRLS1, CRYL1, CRYZ, CSF3, CSTPP1, CTBP2, CTBS, CTDNEP1, CTH, CTSA, CTSH, CTTNBP2NL, CXCL1, CXCL3, CXCL5, CXCL8, CYB5A, CYP1A1, CYP2A6, CYP2A7, CYP2B6, CYP2C9, CYP2E1, CYP2J2, CYP3A4, CYP4F12, CYP4F3, CYP7B1, CYTH2, DAO, DAZAP1, DAZAP2, DBF4, DBF4B, DBI, DBNDD1, DBR1, DBT, DCAF1, DCAF15, DCAF7, DCLRE1A, DCLRE1C, DCPH1, DCUN1D4, DCXR, DDB1, DDIAS, DDIT3, DDRGK1, DDT, DECR1, DENND4C, DEPDC1, DEPDC1B, DEPDC7, DFFB, DGAT1, DGCR6L, DGCR8, DGKZ, DHRS12, DHRS13, DHRS4, DHRS4L2, DHTKD1, DHX16, DHX30, DHX37, DHX57, DHX8, DIABLO, DIAPH2, DIO1, DISC1, DLGAP5, DMKN, DMRTA1, DMWD, DNAAF5, DNAJC25, DNAJC4, DNAJC9, DNASE1, DNASE1L3, DNM2, DNMT1, DOCK8, DOT1L, DPM3, DPP4, DPY30, DPYS, DROSHA, DSCC1, DSN1, DSTYK, DTD2, DTL, DTYMK, DUSP14, DVL2, DYNC2I2, DYNLT3, DYRK1A, E2F1, E2F4, E2F8, EBAG9, ECHDC1, ECHS1, ECI1, ECI2, ECM2, ECSIT, EDC4, EDF1, EDRF1, EEA1, EFNB1, EGR1, EHBP1L1, EHHADH, EIF3B, EIF4E2, EIF4ENIF1, ELMO3, ELOVL1, ELOVL2, EMC4, EMCN, ENDOD1, ENO3, ENPP1, ENTPD8, EP300, EP400, EPB41L5, EPG5, EPHA1, EPHX1, EPOR, EPRS1, ERCC3, ERCC6L, ERFE, ERMAP, ESD, ESF1, ETFA, ETFB, ETFDH, ETFRF1, ETHE1, ETNK2, ETNPPL, ETS1, EXO1, EXOC7, F10, F11, F2, F2RL2, F5, F9, FADS6, FAH, FAHD2A, FAM107B, FAM149B1, FAM156A, FAM162A, FAM177A1, FAM193A, FAM219B, FAM229B, FAM234B, FAM47E-STBD1, FAM8A1, FANCA, FANCC, FANCE, FANCG, FANCM, FARSA, FAS, FBF1, FBH1, FBP1, FBRS, FBXO2, FBXO22, FBXO44, FBXO5, FBXO6, FBXW4, FCGBP, FCGR3A, FDX1, FEM1A, FEM1C, FEN1, FER1L6, FERMT2, FERRY3, FETUB, FGD6, FH, FIRRM, FKBP15, FKBP2, FKBP7, FLACC1, FLII, FLOT2, FMO3, FMO4, FN3K, FNBP1, FNDC5, FOCAD, FOS, FOXM1, FOXP3, FUOM, G0S2, G2E3, GAB3, GABPB2, GADD45A, GALK1, GALM, GALNT10, GART, GAS2L1, GBF1, GBGT1, GBP1, GBP7, GC, GCHFR, GCN1, GCSH, GDA, GDPD3, GEMIN5, GFER, GFRA2, GGA3, GGPS1, GIGYF1, GINS2, GIPC2, GIPR, GKAP1, GLRX2, GLS2, GLYAT, GLYATL1, GMEB1, GNAI1, GNG12, GNL3L, GNMT, GOLGA3, GOLGA7, GOLIM4, GOLM2, GPATCH11, GPBP1, GPD1, GPD1L, GPR4, GPR88, GPX4, GRHPR, GRK6, GRPEL1, GSAP, GSTA2, GSTA4, GSTK1, GSTM4, GSTO1, GSTZ1, GTF3A, GTF3C1, GTF3C5, GYS2, H1-3, H1-5, H2AC11, H2AC12, H2AC13, H2AC14, H2AC15, H2AC16, H2AC17, H2AC20, H2AC21, H2AC25, H2AC4, H2AC6, H2AC7, H2AC8, H2AJ, H2AX, H2AZ1, H2BC10, H2BC11, H2BC12, H2BC12L, H2BC13, H2BC14, H2BC15, H2BC17, H2BC18, H2BC21, H2BC26, H2BC3, H2BC4, H2BC5, H2BC6, H2BC7, H2BC8, H2BC9, H3C1, H3C10, H3C11, H3C12, H3C13, H3C14, H3C15, H3C4, H3C6, H3C7, H3C8, H4C1, H4C11, H4C13, H4C14, H4C2, H4C3, H4C4, H4C5, H4C6, H4C8, H4C9, HAAO, HACD2, HACL1, HADH, HADHB, HAO1, HAO2, HARBI1, HASPIN, HAUS1, HAUS4, HAUS6, HCFC1, HCN3, HDHD3, HEATR1, HEATR5B, HEATR6, HEBP2, HECTD3, HERC2, HES6, HEXB, HGD, HIBADH, HIBCH, HIGD2A, HINFP, HINT2, HINT3, HIRA, HJURP, HJV, HK1, HMGA1, HMGCL, HMGCS2, HNMT, HNRNPUL1, HNRNPUL2, HOOK3, HPD, HPS4, HS2ST1, HSBP1L1, HSCB, HSD11B1, HSD17B14, HSD17B4, HSD17B6, HSD17B8, HSDL2, HSPA9, HSPB1, HSPB7, HSPD1, HSPE1, HTRA2, HUWE1, HYAL2, IARS1, ICAM3, ID1, ID2, ID3, IDNK, IER2, IER3IP1, IFI27, IFRD1, IFT52, IFT56, IGSF21, IKZF1, IL17RB, IL1B, IL6, ILF3, ILKAP, IMMP2L, INCENP, INPP5B, INPP5E, INTS6L, INTS8, IP6K1, IPMK, IPO9, IQCJ-SCHIP1, IRF1, IRF2BP2, ISOC1, ISOC2, ITFG1, ITGA2, ITGA4, ITK, ITM2B, IYD, JRK, JUN, KAT7, KATNB1, KCNAB3, KCNJ3, KCNK1, KCTD2, KCTD3, KCTD6, KDM3B, KDM6B, KGD4, KHK, KHSRP, KIAA0513, KIAA0753, KIDINS220, KIF11, KIF15, KIF18A, KIF20A, KIF20B, KIF24, KIF4A, KLF10, KLF13, KLF16, KLHDC3, KLHL12, KLHL15, KLHL17, KLHL25, KLKB1, KMT2B, KMT5A, KNG1, KNSTRN, KNTC1, KPNB1, KRAS, KREMEN1, KTN1, KYAT3, L3MBTL2, LACTB, LACTB2, LAMP1, LAMP2, LAMTOR2, LANCL3, LAPTM4A, LARP1, LARP4, LARP4B, LBHD1, LBR, LCAT, LCMT2, LDB3, LDHD, LEAP2, LEMD2, LEO1, LETM1, LHPP, LIF, LIG1, LIMA1, LIME1, LIMK1, LIN28B, LIN52, LIN7A, LIN9, LINS1, LMBRD1, LMNB1, LMNB2, LMO2, LPAR5, LPGAT1, LRAT, LRATD1, LRPAP1, LRR1, LRRC19, LRRC37A3, LRRFIP2, LRRK1, LTAP1, LXN, LYPLA1, MAD2L2, MAEA, MAFG, MAIP1, MALSU1, MAML1, MAN2A2, MANEA, MAOB, MAP1LC3A, MAP2K2, MAP3K13, MAP3K2, MAP3K7, MAP7, MAPT, MARS1, MASP1, MASP2, MAU2, MAZ, MBD1, MBIP, MBL2, MBTPS2, MCAM, MCCC1, MCCC2, MCEE, MCM10, MCM2, MCM3, MCM3AP, MCM4, MCM5, MCM6, MCM7, MCRIP2, MCRS1, MDH1, MDH2, MDN1, MED1, MED11, MED12, MED22, MED23, MED24, MED31, MELK, METTL13, METTL26, METTL4, MFHAS1, MFSD2A, MGMT, MGST1, MGST2, MIA2, MIDEAS, MIMS1, MINPP1, MISP3, MIX23, MKI67, MKKS, MLF2, MLLT3, MMRN2, MMS19, MMS22L, MMUT, MNAT1, MND1, MOB1B, MOCS2, MPST, MPV17L, MRFAP1, MRPL13, MRPL14, MRPL16, MRPL19, MRPL24, MRPL28, MRPL32, MRPL33, MRPL34, MRPL40, MRPL41, MRPL44, MRPL46, MRPL52, MRPL54, MRPL57, MRPL58, MRPS15, MRPS18B, MRPS2, MRPS22, MRPS24, MRPS26, MRPS28, MRPS31, MRPS33, MRPS35, MRPS7, MSH2, MSRA, MSRB2, MSS51, MSTO1, MTA1, MTA2, MTA3, MTBP, MTF1, MTFR1, MTFR2, MTIF3, MTMR12, MTOR, MTREX, MTSS1, MTTP, MUS81, MYB, MYCT1, MYH10, MYL12B, MYL3, MYO10, MYO18B, MZT1, NAB1, NACC1, NAGA, NASP, NAT10, NAXE, NBAS, NCAPD2, NCAPG, NCAPG2, NCAPH, NCAPH2, NCBP1, NCK1, NCOR1, NDC80, NDFIP1, NDOR1, NDST2, NDUFA10, NDUFA12, NDUFA2, NDUFA5, NDUFA6, NDUFAF1, NDUFAF5, NDUFAF7, NDUFB1, NDUFB10, NDUFB7, NDUFB8, NDUFB9, NDUFS2, NDUFS4, NDUFS7, NDUFV1, NDUFV2, NEIL3, NEK2, NELFA, NELFB, NEMP1, NEURL4, NF2, NFE2L2, NFIX, NFKB2, NFKBIA, NFKBIE, NFYB, NHERF1, NHLRC4, NINJ1, NIPAL3, NIT1, NIT2, NKIRAS1, NLK, NMB, NMRK1, NOL9, NOP9, NPIPA9, NPIPB3, NPLOC4, NPTXR, NQO2, NR1D1, NR1D2, NR1H4, NR1I3, NR3C2, NRBF2, NSD1, NSD2, NSG1, NT5DC1, NT5DC2, NTHL1, NUDCD3, NUDT1, NUDT16L1, NUDT17, NUDT6, NUDT9, NUF2, NUMA1, NUMB, NUP107, NUP133, NUP155, NUP188, NUP205, NUP210, NUP214, NUP37, NUP62CL, NUPR1, NUSAP1, OAS2, OBI1, OCEL1, OCIAD2, OIP5, OR4K17, ORC1, OSBPL3, OSGIN1, OTC, OTULIN, OXA1L, OXCT1, OXR1, P2RY1, P4HA2, PAF1, PAH, PAIP1, PALS1, PAQR4, PARK7, PARPBP, PAWR, PAXIP1, PBK, PBLD, PBRM1, PCBD1, PCCA, PCCB, PCK1, PCK2, PCLAF, PCNA, PCNT, PCNX3, PCP4L1, PCTP, PCYOX1, PCYT1B, PDCD11, PDK2, PDLIM2, PDLIM5, PDSS2, PEA15, PEBP1, PECR, PELP1, PEMT, PEPD, PES1, PET117, PEX13, PEX19, PFAS, PFKFB1, PGRMC1, PHF12, PHF19, PHF2, PHF6, PHGDH, PHKB, PHYH, PI4K2B, PIAS4, PIDD1, PIGG, PIGS, PIK3CB, PIN4, PINLYP, PIP5K1B, PIPOX, PKD1, PKD2, PKMYT1, PLCXD2, PLD4, PLEKHG1, PLEKHG6, PLIN5, PLK1, PLK4, PLN, PLPP3, PLS1, PM20D2, PMF1, PMPCB, PNKP, PNPLA4, POC1A, POC5, POLA1, POLA2, POLD1, POLDIP3, POLQ, POLR1A, POLR2B, POLR2E, POLR3A, POLR3C, POLR3GL, POMGNT2, PON3, PPA2, PPCS, PPIH, PPOX, PPP1R11, PPP1R12C, PPP1R16A, PPP1R9B, PPP2R2A, PPP2R3B, PPP4R2, PPP6R1, PRCP, PRDM11, PRDX3, PRDX5, PRDX6, PRKCH, PRKDC, PROS1, PRPF19, PRPF6, PRPF8, PRR11, PRR13, PRR14L, PRRC2A, PRRG2, PRXL2A, PSAP, PSMC3IP, PSMD2, PSTK, PTBP1, PTEN, PTGR1, PTGR2, PTGS2, PTK2, PTMS, PTP4A1, PTX3, PWWP2A, PXMP2, PYCR1, PYCR2, PYCR3, PYGL, PYURF, PZP, QSOX2, RAB12, RAB13, RAB14, RAB2A, RAB30, RAB33B, RAB6B, RAB7A, RAB9A, RABGEF1, RABL6, RACGAP1, RAD23B, RAD51, RAD51AP1, RAD54L2, RAG1, RAI14, RALA, RALGAPB, RALY, RAMP3, RANBP2, RAP1A, RAPGEF4, RAPGEF5, RARRES2, RASIP1, RASL11A, RASSF3, RASSF9, RAVER1, RB1, RBBP4, RBBP9, RBKS, RBM10, RBP2, RBP4, RBP5, RCC2, RCCD1, RECQL, RECQL4, REEP3, REEP4, REEP6, REL, RELA, RELCH, RETREG1, REXO1, REXO5, RFC3, RFC4, RFESD, RFWD3, RFX1, RFXAP, RGN, RGS14, RHNO1, RHOC, RIC8A, RIDA, RIPK4, RMI2, RMND1, RMND5B, RND1, RND3, RNF114, RNF123, RNF128, RNF13, RNF144A, RNF215, RNF220, RNF26, RNF34, RNF4, RNF40, RNPS1, RPA1, RPA3, RPAP1, RPS27L, RPS6KA3, RPTOR, RRM2, RSAD2, RTN4, RTP3, RTTN, RUMY1, RUNDC1, RWDD2B, RYR1, RYR3, S1PR1, SAMD1, SAMD9, SAMD9L, SAPCD2, SAR1B, SASS6, SAT1, SAT2, SAXO4, SAXO6, SCARB2, SCCPDH, SCO1, SCOC, SCP2, SCYL2, SDC2, SDCBP2, SDHB, SDHD, SEC11A, SEC22C, SEC23A, SEC24A, SEC63, SECISBP2L, SELE, SELENOO, SELENOP, SEM1, SEMA4D, SENP3, SEPHS2, SEPTIN4, SERGEF, SERPINA4, SERPINA5, SERPINC1, SETD1A, SETD3, SF3B3, SF3B4, SFT2D1, SGO1, SH3BGRL2, SH3BP4, SH3BP5L, SH3TC2, SHBG, SHLD2, SIAE, SIAH1, SIDT2, SIGIRR, SIGLEC15, SIGMAR1, SIRT7, SKA1, SKA3, SKAP2, SLC10A1, SLC16A13, SLC17A1, SLC17A4, SLC22A1, SLC25A10, SLC25A18, SLC25A46, SLC25A5, SLC25A51, SLC27A5, SLC28A1, SLC2A13, SLC33A2, SLC35A3, SLC35B3, SLC35D2, SLC36A1, SLC38A1, SLC38A5, SLC47A1, SLC48A1, SLC50A1, SLC71A2, SLC7A1, SLCO1B1, SLX4, SMAD7, SMARCAD1, SMARCC2, SMC2, SMC4, SMCO4, SMCR8, SMG6, SMIM14, SMIM15, SMIM19, SMIM26, SMUG1, SNRK, SNRNP200, SNRNP40, SNRPD3, SNX15, SNX19, SNX24, SNX4, SOD1, SORCS2, SORD, SOS2, SOWAHA, SOX17, SPAG16, SPAG7, SPATA33, SPC24, SPC25, SPG21, SPIN4, SPOPL, SPRYD4, SPRYD7, SPTBN5, SRD5A1, SRL, SRP14, SRP9, SRRT, SRSF1, SSBP4, SSH1, SSRP1, ST13, ST3GAL2, ST6GALNAC4, ST8SIA1, STARD10, STIL, STK11, STPG1, STRIP1, STRN4, STX2, SUB1, SUCLA2, SUCLG1, SUCLG2, SUGCT, SULT2A1, SUMO1, SUPT16H, SUPT6H, SURF1, SUV39H1, SYAP1, SYMPK, SYNGR1, SYNJ1, SYPL1, SZT2, TACC3, TACO1, TADA1, TAF3, TAF4, TAF6, TAOK2, TARDBP, TAS2R30, TBC1D10B, TBCA, TBP, TBPL1, TCEA2, TCEAL1, TCEAL4, TCEAL8, TCEAL9, TCF19, TCF3, TCOF1, TCP10L, TDRD3, TECR, TEPSIN, TET3, TEX264, TFCP2, TFPI2, TGS1, THADA, THBS4, THOC5, THRA, THRSP, THYN1, TICAM1, TICRR, TIMCC, TIMELESS, TIMM13, TINAGL1, TIPARP, TIPRL, TK1, TLN1, TM4SF1, TM4SF18, TMBIM6, TMED1, TMED5, TMEM106B, TMEM120A, TMEM123, TMEM135, TMEM14A, TMEM167B, TMEM177, TMEM185A, TMEM201, TMEM205, TMEM208, TMEM209, TMEM220, TMEM230, TMEM254, TMEM263, TMEM38A, TMEM59, TMEM70, TMEM74B, TMLHE, TMPRSS2, TMPRSS9, TMT1A, TMTC3, TNFAIP3, TNFRSF14, TNK2, TNNI1, TNPO2, TNPO3, TNRC6B, TNXB, TOB1, TOM1L1, TOP2A, TOPBP1, TOX2, TP53, TPD52L1, TPMT, TPPP2, TPR, TPT1, TPX2, TRAIP, TRAPPC13, TREM1, TREML2, TRIAP1, TRIM11, TRIM28, TRIM41, TRIM59, TRIP13, TRIP4, TRIP6, TRMT10A, TRNAU1AP, TRRAP, TSC2, TSC22D4, TSKU, TSLIG3B, TSPAN17, TSPAN6, TSPAN7, TSPYL1, TST, TSTD1, TTC23, TTC32, TTC36, TTI1, TTLL12, TTR, TUBA1B, TUBA1C, TUBB, TUBB4B, TUBGCP3, TUBGCP6, TUG1, TULP4, TUT4, TWF1, TXNDC12, TXNDC17, TXNRD3, TYMS, U2AF2, UAP1, UBAC1, UBC, UBE2C, UBE2D2, UBE2E2, UBE2J2, UBE2O, UBE2R2, UBE2T, UBE3B, UBE4B, UBL4A, UBL7, UBN1, UBQLN2, UBR7, UBTF, UCP2, UGP2, UGT1A4, UGT2B4, UGT2B7, UGT3A1, UHRF1, UNC119, UNC119B, UNK, UQCR10, UQCR11, UQCRB, UQCRC1, UQCRC2, UQCRFS1, UQCRQ, URB1, URB2, USF2, USP1, USP11, USP2, USP20, USP3, USP33, USP48, VAMP3, VAPA, VASN, VCP, VDAC1, VNN1, VPS16, VPS37C, VPS37D, VPS39, VPS52, WASHC2C, WASL, WDFY1, WDHD1, WDR33, WDR4, WDR6, WDR70, WDR76, WDR81, WHAMM, WNT11, WRAP53, WRAP73, WRN, WRNIP1, WWC3, WWP2, XPA, XPO4, XPO5, XRCC2, XRCC3, XXYLT1, YES1, YTHDF3, ZBED4, ZBTB10, ZBTB18, ZBTB7A, ZC3H18, ZCCHC3, ZCRB1, ZEB1, ZER1, ZFAND2B, ZFAND6, ZFAT, ZFP36L1, ZFP90, ZFYVE21, ZFYVE28, ZGPAT, ZIK1, ZKSCAN1, ZKSCAN7, ZMYND12, ZMYND8, ZNF142, ZNF148, ZNF17, ZNF175, ZNF19, ZNF213, ZNF273, ZNF277, ZNF324, ZNF335, ZNF345, ZNF358, ZNF37A, ZNF384, ZNF398, ZNF416, ZNF43, ZNF430, ZNF501, ZNF512, ZNF543, ZNF544, ZNF550, ZNF551, ZNF570, ZNF586, ZNF593, ZNF594, ZNF646, ZNF664, ZNF678, ZNF680, ZNF699, ZNF70, ZNF730, ZNF736, ZNF746, ZNF749, ZNF772, ZNF778, ZNF780A, ZNHIT1, ZSCAN23, ZSCAN25, ZW10, ZWILCH, ZWINT, ZYG11B, ZZEF1

Column: Table12.xlsx-HM_BW-Unnamed_0
Genes (207): ABCD3, ACTG2, ADAM9, ADGRL3, ADRA1A, ADRB1, AHSG, ALDH1A3, ALDH3B1, AMOTL2, APCDD1, ASAP2, ASB18, ATG9B, B4GALNT3, BCR, BMP2, BNIP3, C1orf167, CD274, CDH19, CIZ1, CLK2, COL4A3, COL4A4, COLGALT2, COQ10B, CPOX, CRISPLD2, CSDC2, CSRNP1, CTDSP1, CTNND2, CTNS, CXXC4, DAB1, DBNDD2, DGKI, DHRS11, DIPK1C, DIRAS1, DNAH14, DNAJB2, DOCK3, DST, DTNA, DUSP8, DVL2, EDAR, EGR2, ELF3, ELL2, EOGT, EPHA7, ESRP1, ETS2, FBXW7, FGF2, FOSL2, GALNT16, GARNL3, GC, GIMAP5, GIMAP8, GJA5, GPR85, GRAMD1B, GRIP2, HIC2, HIPK1, HSPB2, HSPB8, IGF1, IGF2BP1, IGFBP7, IL2RA, IPO13, IQSEC3, IRAG1, KBTBD12, KCNA4, KCNJ5, KCNQ3, KIAA0232, LDLR, LIF, LIMCH1, LRIG3, LRRC73, LYPLA1, LZTS3, MAP3K1, MAP4K2, MBOAT1, MGP, MIDN, MIXL1, MMS19, MYCN, MYLIP, MYOM3, N4BP3, NAT14, NCEH1, NEURL2, NFRKB, NIPSNAP3B, NPLOC4, NRG1, NTNG2, OPCML, ORAI3, OXCT2, P2RX1, P2RY2, P2RY8, PABPC4L, PALMD, PARVB, PCDHB13, PCDHB14, PCDHB3, PCDHGA1, PCDHGA10, PCDHGA11, PCDHGA12, PCDHGA3, PCDHGA4, PCDHGA5, PCDHGA6, PCDHGA7, PCDHGA8, PCDHGA9, PCDHGB1, PCDHGB2, PCDHGB3, PCDHGB4, PCDHGB5, PCDHGB6, PCDHGB7, PCDHGC4, PCDHGC5, PDE3A, PERM1, PLEKHF1, PLIN4, PNCK, PPP2R2B, PPP3CA, PPTC7, PRKG2, PRMT2, PRMT9, PTGR3, PTOV1, PTX3, PVR, PXDNL, RARRES2, RASL11B, RBKS, RCAN2, RCOR2, RIPOR2, RNF122, RUNX1T1, SACK1B, SAR1B, SBSPON, SCARB1, SELENOH, SERTAD4, SHISAL1, SLC2A1, SNAP47, SNX30, SOCS6, SOX11, SPOCK2, STAT3, STEAP4, SUPT3H, SYT7, TECRL, TFAP4, TM7SF2, TMEM100, TMEM94, TMIGD3, TP53INP2, TPSB2, TSKU, VAT1L, VLDLR, WASHC2C, XIRP1, ZBTB1, ZBTB34, ZFP36, ZFP82, ZNF185, ZNF280B, ZNF319, ZNF324, ZNF331, ZNF618, ZNF775

Column: Table12.xlsx-HM_APG-Unnamed_0
Genes (5): ASIC3, DCAF12, HBM, PTPN3, TMCC2

Column: Table12.xlsx-HM_MM3-Unnamed_0
Genes (728): ABCB11, ABCB5, ABCC2, ABCF2-H2BK1, ABCG4, ACHE, ACSM2A, ADAD2, ADAM32, ADAMTS14, ADAMTS16, ADH1C, ADORA2B, ADRA1A, ADRA1D, AFF2, AHNAK2, AHRR, AHSG, AHSP, AIPL1, AKR1C1, ALAS2, ALB, AMBP, AMPD3, AMZ1, ANGPT1, ANGPT2, ANGPTL4, ANGPTL7, ANK1, ANKDD1A, ANKRD18B, ANKRD65, ANLN, APCDD1L, APOB, APOBEC3A, APOBEC3B, APOC1, APOH, AQP6, AQP7, AREG, ARHGAP11A, ARHGAP22, ARHGAP36, ARHGEF19, ARPC4-TTLL3, ARPP21, ARRDC2, ARSL, ART4, ASGR1, ASIC3, ASPA, ATAD3C, ATF3, ATG9B, ATP10B, ATP1A4, ATP2A1, ATRNL1, AVIL, AVPR2, AZGP1, AZU1, B3GNT7, B4GALNT4, BAMBI, BCL2L2-PABPN1, BEST3, BICDL1, BIRC5, BMX, BNIPL, BOK, BPGM, BPI, BRCA2, BRIP1, BSPRY, BST2, BTG2, BTN3A3, BUB1B, C10orf62, C12orf75, C14orf132, C1QTNF1, C1QTNF4, C1QTNF9, C1QTNF9B, C4BPB, C4orf54, C6orf163, C8orf34, CA1, CA11, CA12, CA3, CACNA1B, CACNA1S, CAPN6, CARD16, CASP1, CBLN1, CCDC150, CCDC180, CCDC3, CCL14, CCL28, CCN1, CCN2, CCN4, CCN5, CCNE2, CCSER1, CD96, CDC14C, CDC42BPG, CDC45, CDC6, CDCA5, CDH11, CDK1, CDO1, CEACAM1, CEACAM6, CEBPD, CELSR3, CENPF, CENPK, CENPU, CEP128, CES1, CFAP157, CFB, CFHR1, CFHR2, CHAC1, CHI3L1, CHP2, CHST2, CILP2, CIROZ, CIT, CLEC18A, COL13A1, COL20A1, COL22A1, COL5A3, COL7A1, COMP, CP, CPAMD8, CRACDL, CRIP3, CRMP1, CRYM, CSDC2, CSF3, CSRNP1, CTHRC1, CTSC, CTSG, CXCR1, CYB5R2, CYP3A7, CYP4F3, CYP4F8, DCLK3, DDIT4L, DDN, DDO, DDTL, DEFA1B, DEFA4, DEPDC1, DGKI, DHX58, DIRAS3, DLK1, DMGDH, DMTN, DNAH11, DNAH2, DNAH3, DOCK3, DTL, DUOX1, DUSP4, E2F1, EDN1, EDN2, EGF, EGR1, EIF3CL, ELANE, EME1, ENO1, EPB42, EPCAM, EPHA10, EPHA4, EPPIN, EPS8L2, EPX, EREG, ERFE, ERICH5, ESCO2, ESM1, ESRP1, ETS2, EYA2, EYA4, F2RL1, FAIM2, FAM107A, FAM110C, FAM111B, FAM153A, FAM216B, FAM43A, FAM47E, FAM47E-STBD1, FAM53A, FANCA, FCGR3B, FCRL5, FGA, FGB, FGD3, FGF10, FGF23, FGG, FHDC1, FMC1-LUC7L2, FMOD, FNDC4, FNDC5, FOS, FOXL1, FOXM1, FPR3, FRRS1L, FST, GABRB2, GABRG3, GADD45B, GADD45G, GALNT16, GALNT5, GARIN1A, GAS1, GBP1, GBP3, GBP5, GBP6, GC, GCNT3, GDF6, GGT1, GINS4, GLB1L3, GLDC, GNB3, GNG4, GNRH1, GOLGA6L9, GOLGA8R, GPR3, GPR52, GPR65, GPR85, GRAP2, GREB1L, GRIA1, GRIN3A, GRIP1, GRM6, GSTO2, H3C13, H3C4, HAMP, HAS3, HBA1, HBA2, HBB, HBG1, HBG2, HBM, HBZ, HCN1, HEMGN, HERC5, HES1, HES2, HLA-F, HMGCLL1, HOATZ, HP, HPDL, HR, HRG, HRH1, HROB, HSD17B14, HSPA2, HSPA5, HSPA6, HUNK, IAPP, IDO2, IER5L, IFI27, IFI44, IFI44L, IFI6, IFITM1, IGF2, IGFBP2, IGFLR1, IGSF10, IL10, IL18BP, IL1B, IL1RN, IL33R, INHA, INHBB, IQANK1, IQGAP3, IQSEC3, IRF4, IRF7, IRX5, ITGA2, IZUMO2, JUN, JUNB, KCNA2, KCNA5, KCNIP2, KCNMA1, KCNQ3, KCNT1, KEL, KIAA1755, KIF18A, KIF23, KLC3, KLF1, KLRD1, KNL1, LAMC3, LEF1, LGI1, LGR5, LIAT1, LILRA1, LILRA2, LILRB1, LILRB2, LINGO1, LRP1B, LRRC36, LRRC3B, LRRC66, LRRD1, LRRTM1, LRRTM4, LY6G5B, LY6H, LYL1, LYPD1, MAB21L3, MADCAM1, MAEL, MAFF, MAGED4, MAGEL2, MANF, MAP3K9, MAPK4, MAPT, MARVELD3, MEGF10, MESP1, METTL1, MGAT3, MID1, MIF, MILR1, MIOX, MLANA, MMRN1, MND1, MOBP, MORN3, MPO, MS4A10, MS4A14, MS4A3, MS4A7, MT1E, MT1M, MT1X, MT2A, MTCP1, MX1, MX2, MYBL1, MYBPC1, MYBPC2, MYC, MYH1, MYH2, MYH3, MYH8, MYL1, MYL11, MYLK2, MYOM3, MYOT, MYOZ1, MYRFL, NCAPG, NDC80, NEB, NFE2, NKD1, NLRC5, NME1-NME2, NMI, NNMT, NPIPA7, NPIPA8, NPIPB11, NPIPB13, NPIPB6, NPIPB9, NPPA, NPPB, NPR3, NPTX2, NR4A3, NR6A1, NRG1, NRIP3, NT5E, NTMT2, NUDT4B, NUF2, NUGGC, NXNL2, NXPH2, NXPH4, OAS2, OAS3, ODAPH, OIT3, OLFM2, OPCML, OPRK1, OR10A2, OR10A3, OR14J1, OR1I1, OR2G6, OR2L2, OR2T12, OR51M1, OR52I1, OR52N1, OR5AS1, OR5AU1, OR6Y1, OR7D2, OR8A1, ORC6, OTOGL, OTUD1, OXTR, P2RX1, PADI2, PAQR5, PARP10, PARP12, PBK, PCDH9, PCDHA4, PCDHB3, PDIA4, PEAK3, PF4, PFKFB2, PHF24, PHLDA1, PHOSPHO1, PKD1L2, PKHD1L1, PKIB, PLEK2, PLEKHD1, PLGLB1, PLGLB2, PNP, POLQ, POSTN, POU5F1B, PPBP, PPFIA2, PPIAL4G, PPP1R3A, PRG2, PRKG2, PRMT8, PROM2, PRR11, PRTN3, PRUNE2, PSAT1, PSMB9, PTGDR2, PTPN20, PTPN5, PTTG1, PTX3, QPCT, RAD51AP1, RAP1GAP, RAPGEF4, RARRES2, RASGRP1, RASL11B, RDH5, RGPD2, RGS11, RGS14, RHAG, RIC3, RIMS2, RIMS3, RNF122, RNF212, RNF222, RPS4Y1, RRAD, RSPH10B2, RUBCNL, RUMY2, RUMY3, RUNDC3A, RYR1, S100P, SACK1B, SALL3, SAMD14, SAMD9, SAMD9L, SARDH, SCART1, SCD, SCGB3A2, SCN11A, SCN3A, SCN3B, SCUBE1, SDF2L1, SEC14L2, SEMA7A, SERPINE1, SERPINF2, SEZ6L2, SFRP5, SH3GL3, SH3RF3, SHC3, SHCBP1, SHD, SHISA3, SHISA9, SIDT1, SIGLEC1, SKA1, SLC12A8, SLC13A1, SLC15A1, SLC19A3, SLC1A5, SLC26A8, SLC26A9, SLC28A1, SLC28A2, SLC36A2, SLC36A3, SLC38A5, SLC44A5, SLC47A1, SLC4A1, SLC4A5, SLC52A1, SLC5A5, SLC7A14, SLC7A5, SLCO1A2, SLCO4A1, SLFN12L, SLN, SLPI, SMIM11, SMPD3, SNAI1, SNCA, SNX22, SOCS1, SOCS3, SORCS2, SOSTDC1, SPAG5, SPC25, SPINK9, SPMIP1, SPOCK1, SPP1, SPP2, SPTA1, SPTBN4, ST14, STAB2, STAC3, STAP2, STC1, STEAP3, SULF2, SULT1B1, SULT1C2, SULT1E1, SV2C, SVOP, SYCP2L, SYT12, TAS2R13, TAS2R14, TAS2R19, TAS2R31, TBC1D3, TBX15, TC2N, TDRD12, TDRD6, TEC, TENM2, TENT5C, TF, TFR2, TGFB2, THBS1, THRB, THY1, TIMP1, TLL1, TLR3, TLR7, TMCC2, TMEFF2, TMEM100, TMEM132C, TMEM145, TMEM163, TMEM213, TMEM266, TMEM269, TMEM272, TMPRSS5, TNC, TNFRSF10C, TNFRSF11B, TNFRSF13C, TNFRSF6B, TNFRSF9, TNFSF10, TNFSF13B, TNNC2, TNNI2, TOX, TPH1, TPSAB1, TRH, TRIB3, TRIM22, TRIM58, TRPM6, TSGA10, TTK, TUBA4A, TUBB3, TXK, UBA7, UCHL1, UNC13C, UNC5D, USH1C, VAT1L, VSTM2L, WBP2NL, WDR62, WDR97, WNK4, WNT9B, XAF1, YBX2, YJEFN3, ZDHHC15, ZFP36, ZFY, ZMYND10, ZNF117, ZNF185, ZNF367, ZNF492, ZNF536, ZNF556, ZNF724, ZNF726

Column: Table12.xlsx-HM_PL-Unnamed_0
Genes (761): ABCA13, ABCB5, ABCF2-H2BK1, ABRA, ACAP1, ACKR3, ACSM2A, ACTA1, ADAD2, ADAMTS14, ADAMTS4, ADAMTS9, ADH1C, ADM, ADORA2B, ADRA1A, ADRA1D, ADRA2A, ADRB1, AHNAK2, AHRR, AHSG, AHSP, AKAP12, AKAP3, AKR1C1, AKR1C3, ALAS2, AMBP, ANGPT2, ANGPTL4, ANGPTL7, ANKRD1, ANKRD18B, ANKRD2, ANKRD30BL, ANKRD40CL, AOC3, APCDD1L, APOB, APOBEC3A, APOBEC3B, APOC1, APOLD1, AQP3, ARAP2, AREG, ARFGEF3, ARG2, ARHGAP36, ARHGEF35, ARID5A, ARL4A, ARRDC2, ART4, ASAH2, ASB9, ASF1B, ASGR1, ASNS, ASPG, ASTN2, ATF3, ATF4, ATP10B, ATP2A1, ATP6V1C2, ATRNL1, AVPR1A, AZGP1, B3GALT5, B3GNT7, BAMBI, BATF3, BCL2L2-PABPN1, BCL3, BEST3, BIRC3, BMP2, BMPR1B, BMX, BOK, BPGM, BRINP2, BRME1, BSPRY, BTG2, BUB1B, C11orf96, C14orf132, C17orf107, C1QTNF1, C1orf105, C1orf54, C2CD4B, C2CD4C, C4B, C6orf163, C7orf25, CA1, CA12, CA3, CACNA1B, CACNA1S, CACNA2D4, CADPS, CAPN6, CAVIN2, CBARP, CBLN1, CCDC150, CCDC68, CCL28, CCN1, CCN2, CCN3, CCN4, CCNA1, CCNB3, CCNE2, CD55, CD9, CD93, CDC14C, CDC42EP5, CDC45, CDC6, CDH19, CDH26, CEACAM1, CEACAM6, CEACAM8, CEBPD, CEBPG, CELSR3, CENPK, CENPN, CENPU, CEP295NL, CETP, CFAP44, CFAP61, CFAP70, CFB, CHAC1, CHI3L1, CHP2, CHST2, CILP2, CLDN5, CLEC18A, CLEC2D, CLSPN, CNTN3, COL3A1, COL4A3, COL4A4, COL5A3, COL7A1, COL9A3, COX4I2, COXFA4L2, CP, CPA3, CPAMD8, CPM, CRACDL, CRLF1, CRMP1, CSF3, CSMD2, CSRNP1, CTSC, CX3CL1, CXCL1, CXCL2, CXCL3, CXCL8, CXCR1, CXCR2, CXXC4, CYP19A1, CYP1B1, CYP3A7, CYP4F3, CYS1, DCHS2, DDIT3, DDIT4L, DDX60L, DEFA1, DIO2, DIRAS3, DLG2, DLGAP1, DLK1, DLL4, DMTN, DNAH11, DNAH2, DNAH3, DNAJC22, DNAJC5G, DOCK9, DTL, DUSP1, DUSP2, DUSP4, DUSP6, DUSP8, E2F1, E2F2, ECSCR, EDA2R, EDN1, EFCC1, EGFL7, EGR1, EGR2, EGR3, ELF3, ELFN1, ELL2, ELOVL7, EMP1, ENG, ENO1, EPB42, EPHA2, EPPIN, EPS8L2, EPX, ERICH5, ESCO2, ESPN, ETS2, EXO1, EYA2, F2RL1, F8, F8A3, FAM107A, FAM110C, FAM111B, FAM124B, FAM153A, FAM184A, FAM241A, FAM43A, FAM43B, FANCA, FAT3, FCGR2A, FCGR3B, FCRL5, FGA, FGD3, FGF23, FHDC1, FLT1, FMOD, FNIP2, FOS, FOSL2, FSIP2, FST, FSTL4, G0S2, GABRE, GABRP, GADD45B, GADD45G, GALNT18, GALNT5, GALNTL6, GARIN1A, GATA2, GATA3, GBP5, GEM, GGT1, GGT5, GLB1L, GLB1L3, GLDN, GNB3, GOLGA6L10, GOLGA6L22, GOLGA8K, GPD1, GPIHBP1, GPR3, GPR35, GPR52, GPR63, GPRC5A, GRAP2, GREB1L, GRIA1, GRIN2A, GRIP1, GSTO2, H2BC13, H2BC14, H3C10, H3C13, H3C4, H3C8, HAMP, HAS2, HAS3, HBA1, HBA2, HBB, HBG1, HBG2, HBM, HBZ, HCN2, HEMGN, HES1, HES6, HEY1, HHATL, HILPDA, HMBS, HMOX1, HOMER2, HRH1, HSD17B14, HTR4, HYDIN, HYOU1, ICAM2, ID1, ID4, IDO2, IER2, IER3, IER5L, IFITM2, IFITM3, IGF2, IGFBP3, IL10, IL10RA, IL18RAP, IL1B, IL1R1, IL32, IL33R, IL3RA, INHBB, IQUB, IRF2BP2, IRF4, IRS2, IRX6, ISG15, ISLR2, ITGA8, ITPRIP, JAG2, JUN, JUNB, JUND, KAZALD1, KCNA2, KCNA5, KCNIP2, KCNQ4, KEL, KIAA1549L, KIF26A, KLF1, KLF2, KLF4, KLF6, KLHL40, KLRG1, KRT15, KY, LAMB3, LAYN, LCN2, LCNL1, LDHA, LDLR, LEF1, LILRA2, LILRB1, LOX, LRP8, LRRC32, LRRC66, LRRD1, LRRN2, LTF, LY6E, LY6G5B, LY6H, MADCAM1, MAEL, MAFF, MAL, MANF, MAP3K6, MBNL3, MCEMP1, MCTP1, MDK, MED12L, MESP1, MGAT3, MID1, MID1IP1, MIF, MILR1, MIOX, MLPH, MMP19, MMP8, MMP9, MMRN1, MNDA, MOGAT3, MPZL2, MROH7, MS4A14, MSX1, MT1M, MT1X, MT2A, MTCP1, MTFP1, MTHFD2, MUC16, MUC19, MUC20, MYBPC1, MYBPC2, MYC, MYH1, MYH2, MYH3, MYH6, MYH8, MYL1, MYL11, MYLK2, MYOZ1, NAIP, NAMPT, NANOG, NCF1, NDNF, NDRG1, NEB, NEDD9, NFE2, NFIL3, NFKBIA, NINJ2, NKD1, NLRC5, NME1, NME1-NME2, NME5, NMRK2, NNAT, NPIPA8, NPIPB13, NPIPB9, NPL, NPPA, NPPB, NPR3, NR4A1, NR4A3, NUDT4B, NUPR1, NXPH4, NYAP1, ODAD4, ODAPH, OIT3, OLFM1, OLFM2, OLFM4, OPRK1, OR14J1, OR1A1, OR2G6, OR2L2, OR51M1, OR5A1, OR5AS1, OR5AU1, OR6J1, ORM1, OSMR, OTUD1, OXCT2, OXTR, P2RY14, PAPOLB, PAPSS2, PAQR9, PCDHA4, PCDHB3, PDGFRL, PDK4, PDZD4, PECAM1, PELI2, PGLYRP1, PHLDA1, PHOSPHO1, PIM1, PIPOX, PITPNM3, PKIB, PLA2G4B, PLEK2, PLG, PLGLB1, PLGLB2, PLPPR4, PNCK, PNMA3, PNMA6A, PNP, PNPLA7, POLR2J2, POSTN, POTEI, POU5F2, PPBP, PPIAL4G, PPP1R16B, PPP1R1A, PRG2, PRKG2, PRRT4, PRUNE2, PSAT1, PSD, PTGDR2, PTPN5, PWP2, PYCR1, QPCT, RAB11FIP4, RAB27B, RAB37, RAD51B, RAP1GAP, RARRES2, RASGRP1, RBKS, RDH5, RETN, REXO5, RGS1, RGS7BP, RHAG, RHD, RHOB, RIMS3, RMI2, RNF122, RNF212, RNF222, RRAD, RSPH10B, RSPH10B2, RTN4R, RTN4RL1, RUBCNL, RUNDC3A, RUNDC3B, RUNX2, RYR1, S100A12, S100A8, S100A9, SAMD11, SAMD14, SAXO2, SCART1, SCD, SCGB3A2, SCN11A, SCN3B, SCNN1D, SCUBE1, SDCBP2, SDF2L1, SEC11C, SEC14L5, SELE, SEMA4D, SEMA7A, SERPINA3, SERPINE1, SERPINF2, SESN2, SEZ6L2, SFRP5, SH2B2, SH3RF3, SH3TC1, SHD, SHISA9, SIGLEC1, SIK1, SLAMF1, SLC16A6, SLC19A2, SLC1A5, SLC25A25, SLC25A30, SLC25A37, SLC26A2, SLC26A7, SLC26A8, SLC26A9, SLC2A3, SLC38A5, SLC44A3, SLC4A1, SLC4A5, SLC6A12, SLC6A13, SLC7A14, SLC7A5, SLCO1A2, SLCO4A1, SLCO5A1, SLFN12L, SLN, SLPI, SMAD7, SMIM43, SMOX, SMPD3, SNAI1, SNCA, SOCS1, SOCS3, SOX17, SOX18, SP6, SPAG1, SPAG4, SPARCL1, SPMIP1, SPNS2, SPP1, SPP2, SPTA1, SRPX2, SRRM3, SRSF12, ST8SIA6, STAB2, STAC3, STAT3, STC1, STC2, STEAP3, SULF2, SULT1E1, SVOP, SYN2, SYT16, TAL1, TAMALIN, TAS2R13, TAS2R14, TAS2R19, TAS2R30, TAS2R31, TBC1D10C, TBX15, TCIM, TDRD6, TEC, TENT5C, TEX22, TFR2, TGFA, THBS1, THBS4, THY1, TIMP1, TIPARP, TLR3, TMCC2, TMCC3, TMED7-TICAM2, TMEFF2, TMEM100, TMEM132A, TMEM132C, TMEM145, TMEM198, TMEM200C, TMEM220, TMEM26, TMEM269, TMEM272, TMEM37, TMEM59L, TMEM74, TNC, TNFRSF11B, TNFRSF6B, TNFSF10, TNFSF13B, TNNC2, TNNI2, TNNT3, TPO, TPSAB1, TPSB2, TRH, TRIB3, TRIM58, TRPM2, TRPM6, TSC22D3, TSHZ2, TSPAN7, TTC12, TUBA3D, TUBA3E, UBA7, UNC13C, UPK3BL2, USP6, VAMP1, VNN2, VWF, WBP2NL, WNT11, WNT9B, WSCD2, WT1, XAF1, YARS1, YBX3, ZBTB21, ZC3H12A, ZFP36, ZNF169, ZNF367, ZNF491, ZNF536, ZNF66, ZNF726
